Gene lists read by software from the paper's tables and supplementary files (Rummagene). Names were converted to human gene symbols, whatever the organism studied; row order is not kept.

Genes (154): ACACA ADAR AIMP2 AKT2 ARNT ATP6V1G1 BANP BCL2L1 BCLAF1 BHLHE40 BRD1 CARD9 CARS1 CCDC33 CCHCR1 CENPC CENPH CHCHD5 CNTRL COG6 COG8 CPSF4 CRK CRKL CSAG2 CTSB CYTH4 DCTN2 DDX56 DHX9 DLG1 DLG4 DOCK8 DRC4 DUS2 DVL2 DYNLL1 DYNLL2 EEF1A1 EIF2AK2 ENO1 ERBIN FXR2 GIPC1 GLYR1 GMEB1 GOLGA2 GPRASP3 GPS2 GSN HIVEP1 HLA-B HMBOX1 HNRNPC HNRNPF HNRNPH1 HNRNPM HNRNPR HNRNPU HNRNPUL1 HSP90AA1 HSPA1B HSPA8 IGF2BP1 IL6R ILF3 INTS11 ISG15 KAZN KCTD6 KHDRBS3 KIAA1143 KPNA1 KPNA2 KPNA3 KPNA4 KPNA5 KPNA6 LAMB1 LAMC3 LNX2 LRRCC1 LYPLA1 LZTS2 MAGI2 MAGI3 MAPK9 MBIP MCCC1 MCCC2 MEPCE MTAP NKRF NUCLEOLIN NUP214 NUP98 NXF1 NXT1 PABPC1 PABPN1 PC PCCB PDLIM2 PIAS3 PIK3R1 PIK3R2 POLR3F POM121 POMP PREPL PRKRA PTBP1 RAE1 RALY RIGI RPL13A RPL23A RPL24 SCRIB SDHB SEPTIN1 SKP1 SNAPC3 SNAPC4 SNX4 SON SP100 SRP14 SRP54 SSX2IP STAU1 STAU2 STRBP STX5 SUMO1 TARBP2 TAX1BP3 TFCP2 TNNI3 TRIM25 TRIM27 TUBB TXNDC9 UBE2I VAC14 XPO1 YBX1 ZBTB17 ZMAT3 ZMAT4 ZMYM2 ZNF346 ZWINT ZYX
Column: ppat.1003440.s003.xls-Feuille1-host_protein
Caption: 18 with both proteins (a complete list of influenza virus interactors is given in **Table S3**)  Complete list of NS1 and NS2 interactors. Y2H: interactors identified in this study by yeast two-hybrid screening and arrays. Literature: interactors mined by text mining.(XLS)  Click here for additional data file

Genes (75): ADAR AIMP2 AP2B1 ARNT ATP6V1G1 BCL2L1 BCLAF1 BSPRY CARD9 CARS1 CCHCR1 CENPC CHCHD5 CNTRL COG6 COG8 CPSF4 CRK CYTH4 DCTN2 DDX56 DLG4 DUS2 DYNLL1 EEF1A1 ENO1 ERBIN GIPC1 GLYR1 GMEB1 GPRASP3 GPS2 GSN HIVEP1 ILF3 INTS11 KCTD6 LAMB1 LAMC3 LRRCC1 MAP3K3 MAPK9 MBIP NIN NKRF NUP214 PIAS3 PIK3R1 PIK3R2 POLR3F POM121 POMP PREPL PRKRA RPL13A RPL23A RPSA SCRIB SDHB SKP1 SNAPC3 SNAPC4 SNX4 SON STAU1 STAU2 STRBP TARBP2 TNNI3 TXNDC9 VAC14 ZBTB17 ZMYM2 ZWINT ZYX
Column: ppat.1003440.s002.xls-Feuille1-host_gene
Caption: the NS1 and NS2 interactors are known to be expressed in the respiratory epithelium (**Table S2**)  NS1 and NS2 interactors expressed in lung and trachea. (XLS)  Click here for additional data file

Paper: PMC3701712
